Source: Rummagene, which extracts columns of genes from supplementary tables. Genes are given as human symbols even where the study used another organism, and not in the table's order.

Genes (15): RPS23, RPS26, RPS25, PSMD1, RPS5, RPS21, RPS15, RPS19, RPS17, RPS18, RPS27, RPS20, RPS16, RPS13, RPS24
Column: pone.0118223.s003.doc-0-Sample
Caption: the contents (mg/g) of the 5 marker compounds in 27 samples are summarized in **S1 Table**  The contents of 5 marker compounds for 27 CBAT samples.(DOC)  Click here for additional data file

Paper: PMC4368192
